Paper: PMC6016853
Source: Rummagene, which extracts columns of genes from supplementary tables. Genes are given as human symbols even where the study used another organism, and not in the table's order.

Column: NIHMS961947-supplement-6.xlsx-A-gene; NIHMS961947-supplement-6.xlsx-C-gene
Caption: immunotherapy than the viral defense signature, which did not similarly segregate patients (Figure 3; **Table S5**)
Genes (15): IFI6, IFI27, MAVS, IL1B, IFNLR1, CGAS, STAT1, IFI16, RIGI, IFI44, IRF7, MX1, IL10RB, IFI44L, OASL

Column: NIHMS961947-supplement-5.xlsx-A-gene_symbol
Caption: tercile of samples sorted by L1HS expression in TCGA MSS colorectal tumors. See also **Tables S4**
Genes (730): LILRB4, PADI4, AMBP, TRPV2, FGFBP3, FAM131B, CALHM5, FGR, HOXA2, PKIA, ABCA4, PDPN, TFF1, EDN3, MPP1, C1QC, SLC6A20, FOLR1, LTB4R, PIK3AP1, ZNF774, FOSL1, IFITM1, CA8, LST1, ARHGAP4, MAPK15, PARVB, SCN8A, IL11, NKX6-3, PLA2G2A, SIGLEC10, TMEM150B, S100A1, ADGRF4, SLAMF8, PHACTR3, CD48, TNFRSF9, BLK, RSAD2, HCAR2, APBB1IP, CSF3R, ZBTB37, ANKRD24, CYTH4, RASAL1, VCAM1, CACNA1B, CD38, IKZF1, UBD, TRIM72, TYRO3, MMP1, CD52, AKR1B1, HLA-DMB, BCL2A1, CLDN14, CD300LF, ARSL, TNFSF9, SLCO2B1, SLCO4A1, CA2, PLAC8, HLA-DQA2, DOCK2, CD300E, GPR173, SERPING1, GABRA3, CST7, DDX39B, UBASH3B, TWIST1, NLRP12, TNFRSF17, BIRC3, DRP2, FCRL5, LAIR1, TREM2, FGL2, KCNQ4, TNFRSF1B, CHST2, ELAPOR2, ZBP1, GRM4, RNF207, LILRB1, MC1R, TUBAL3, AMER3, MEDAG, HOXC11, PDCD1LG2, GPR158, DUOX1, ICOS, CCL11, CCR2, C1S, SECTM1, DOK2, SRPX2, SIGLEC1, ZMAT1, PLD4, FCER1G, DHRS9, L3MBTL1, GABBR1, MORN3, HTRA3, SP8, ABI3, HLA-DRB1, ADSS1, PLCB1, TSPAN11, ZNF556, MIPOL1, GPC6, NCKAP1L, ZNF577, MLPH, TTLL3, DPT, CCL18, SCML4, PI3, SLC25A27, AIF1, FCGR3B, TLR8, LOC102724971, GYPC, DNHD1, IL1B, PRR36, TIGD1, SUSD3, ZNF841, DACT2, ADGRG2, GMFG, CD79B, P2RY6, HCAR1, ITGAL, SIRPA, RNF183, HLA-DPA1, AOAH, RSPO4, HLA-DQB2, TUBB2B, NINL, PILRB, ZNF391, FCGR2A, WAS, ZNF850, SVOP, SLAMF7, FPR1, SHISAL1, EPSTI1, PTPRR, CYP4F2, EGF, SDK2, PLAG1, ADGRG7, TRIM71, PPP1R9A, TPH1, CSAD, PROM2, TNFAIP6, NAALADL1, TNFRSF8, CSF2RB, CALHM6, SLAMF1, LILRB3, ZBED2, PMFBP1, LTB, VAMP5, LAPTM5, MASP1, GLIPR1, CLEC4C, CYP4F11, GPD1, MS4A7, PGGHG, RARRES2, ZNF550, HOXB3, CCL4L2, PTAFR, KIF12, TGM2, ITGB2, FAM169A, CPA6, MSH5, HLA-DQB1, ZDHHC11, FBLN2, TMEM45B, ADA2, IRAK2, CARMIL3, PPP1R16B, SEC31B, CXCL11, AGER, DERL3, HAS1, SYNPR, TTN, TYMP, KCNV1, NPIPB15, PDLIM3, FCN1, CXCL10, STK31, CHST13, HAVCR2, ZNF10, RGL3, ZNF814, NPFFR1, ICAM1, GAD1, SYT1, OASL, HOMER2, ZNF462, SLC51B, MMP7, IL10RA, SAMHD1, CD74, IL2RB, EFNA2, PTPRO, SRPK3, HSPB3, PLA2G2D, CAPS, EREG, MRC1, ANPEP, RHOH, SLA, DIO2, TIGIT, HOXB8, SLC3A1, A4GALT, NKG7, TNFRSF18, PABPC1L, PF4, EPHX4, ACP5, CCL4, RAB31, ETV7, CD300A, VTCN1, HDAC9, MSMB, APOE, RBP2, C5, CD7, MAP3K9, OPRD1, SLC2A5, TRPM5, NKTR, MS4A1, FADS2, CCL2, PCLO, ZNF525, CEACAM19, PROCR, NHS, ENO3, TDRD5, CD226, TDO2, EIF4A1, PIK3R5, GBP5, MAGEA6, SH2D6, IL2RA, OLR1, CD53, ITGAM, ITGAX, CCL13, HPGD, S100A8, FPR3, CSAG1, MYEOV, TPSAB1, CLCA4, CCDC14, SLC15A3, ZNF618, SOCS3, AMH, ZNF615, TMPRSS13, CSRNP3, C1QA, MMP12, KLHL6, PSMB9, EVI2B, MAGEA3, TRIM29, MMP10, KCNH8, PRKCB, CXCL6, ZNF417, CIDEC, CD209, IL20RB, HUNK, FOXP3, CD4, PON1, TBX10, SAMSN1, NOXA1, PRAME, LSP1, MDM4, JCHAIN, WDR27, TMPRSS5, GZMA, RUBCNL, DMRT2, MYH7B, LRRC25, GPR176, MSC, HSD11B1, VWCE, CLEC7A, CHRM1, GBP1, MS4A4A, NOMO3, TNFSF18, XPNPEP2, LILRB5, ALOX5AP, IL12RB1, LUM, PIGR, GPNMB, HLA-DQA1, MARCO, FSIP2, HSF4, CCR7, TAP1, CDA, BST2, S100B, KCNQ1, CXCL9, BTK, IGLL5, MAGEA12, EPYC, CD86, ZDHHC11B, TLR7, PLAAT4, CSF1R, S100A9, ACKR1, HBB, FDCSP, ZNF750, C3, PRAP1, CD180, IL6, HTR1D, PLEKHO1, CCL22, PLAU, IFITM3, P2RY13, TNFSF14, PCK1, OGDHL, IL32, CIITA, ACE2, CD274, CXCL13, VWA5B2, CTSK, MAFB, SMOC2, MSR1, H2BC21, CHP2, POU6F2, CSTA, KCNH4, GBP4, SOCS1, WNK4, PNPLA7, DNAH2, CD27, JAML, CCL21, HLA-DRA, NCF2, PTCRA, IGF2BP1, HLA-F, LAMC3, CMPK2, DOC2A, NXPH4, ISG15, MUC6, MYL9, CYP26B1, CD70, ADAMTS2, SPON2, GPR15, PCED1A, PDIA2, CCDC183, PILRA, LAYN, KCNH6, MAGEA1, MPEG1, MMP25, MNDA, TFPI2, SYT17, HLA-DOA, ZNF83, BSN, MMP9, STK33, NEB, MARK1, NPTX2, RHOF, ZNF737, CCL19, ADAMTS13, NCF4, MAMDC4, DNASE1L3, FCRL3, GNLY, ADH1B, MMP3, DNAH1, MAGEA11, HLA-B, TMEM200A, ALDOB, KLF15, GBP2, PNISR, COL11A2, TNNT2, DLX6, SDS, IL21R, PGAP1, PROCA1, SSTR1, WSCD1, CXCR3, FCGR3A, DAB1, WDR72, CD79A, WNT2, GPR183, SRGN, CD244, IDO1, COL28A1, HSD17B2, CLEC12A, HMGA2, SEC14L4, SLC6A19, CD69, NNAT, MS4A6A, ITK, ZNF84, CLEC4E, CLEC5A, MRGPRF, CMKLR1, ASPHD2, HOPX, STXBP5L, RASL11B, LCN12, S100A3, CARD11, LILRA4, ACVR2B, TMIGD1, CD8A, FBXO6, SCG5, TTPA, HRCT1, HPN, CHRNB2, POU2AF3, CCR1, CXCL1, BATF2, HCLS1, PYROXD2, SPHK1, AQP9, CSF3, IGSF6, CASP1, TNFSF13B, NCOR2, CXCR6, PAQR6, HK3, HCK, EMP1, SELL, MFSD6L, PPBP, ERVMER34-1, CEACAM6, MID2, CD84, CD40, SLC16A11, GUCA2B, NEIL1, AIM2, SLC26A3, GOLGA8A, SERPINA4, FGF7, TYROBP, GJB4, COL27A1, SLC1A3, SLC37A2, PRF1, ADGRV1, TNIP3, IL1RN, FABP1, SAA1, LCP2, PLEKHH1, HLA-DMA, CD247, LGALS1, TBC1D10C, MOK, FCGR2B, EN2, IL7R, ADRA2A, CCL5, SEMA7A, CD3E, C1QB, UBE2L6, GRIN1, PIK3CG, KRT20, RANBP17, NNMT, TREM1, LILRB2, IL4I1, ARHGAP9, SEMA6D, AGMO, AGAP6, HOXA6, DNAH3, PLXNB3, IL24, APOBEC3G, IL36R, MTTP, CREB3L4, SELP, PON3, OSM, CCN4, NRG1, PTGFR, CD3D, JMJD7-PLA2G4B, RPL39L, PKLR, MAGEA10, GFPT2, DMKN, TTYH1, SPI1, PEG10, FRAS1, HLA-DRB5, NR0B2, SASH3, PTGS2, ZNF662, BAMBI, CPA3, NPC1L1, SLC4A8, GPR34, COL2A1, CD163, CD14, CEACAM7, YJEFN3, LRRK2, CCR5, CCL3, EGFL6, LTF, TFEC, HLA-DPB1, APOL3, FBXO2, MZB1, CA4, KLRB1, APOC1, ZNF548, CACNA2D2, CLEC10A, UPK3B, IGFN1, S100A4, CD96, VSIG4, DCN, EVI2A, MYO1G, CA7, CYBB, CLMP, HOXC12, SBSPON, CXCL8, LENG8, DPYD, OSCAR, NR4A3, MCOLN3, CCDC69, CAPN12, ISLR, ZNF211, IRF4, HOXB9, MS4A12, CCDC78, ELF5, C3AR1, ACVR1C, CD2, CHI3L1, DNAH14, SELENOM, MICB, NOS2, CFAP44, PTHLH, IRF1, FRMPD3, PLEK, GIMAP6, SIT1, GGT6, TAGAP, IFIT3, HOXB5, PTPRC, HMOX1, DMBT1, CTSW, ASB2, HOXB6

Column: NIHMS961947-supplement-5.xlsx-B-gene_symbol; NIHMS961947-supplement-5.xlsx-E-gene_symbol
Caption: tercile of samples sorted by L1HS expression in TCGA MSS colorectal tumors. See also **Tables S4**
Genes (96): IRF7, CD70, BTLA, LILRA4, TIGIT, CD160, KLRC1, CD8A, TNFSF4, GZMB, NLRP12, PRF1, TRANK1, CD40LG, ISG20, CD244, IL4, CLEC5A, TNFRSF8, MX2, TAP1, IFIT2, PADI4, CXCR3, PLD4, KDM6B, SLAMF1, CLEC4C, IL3RA, PTCRA, AHR, IL5, CD2, TNFSF9, FCRL1, CD79B, FOXP3, EVI2B, CD68, CD40, FCRL3, BLK, TNFRSF18, DDX4, GZMA, CD27, IL32, TNFSF15, ICOSLG, CD274, IRF8, CD79A, MX1, LAIR1, TM4SF19, LGMN, MEGF9, B2M, TNFRSF25, SELL, GPR146, TNFSF8, TNFSF14, HLA-A, HS3ST2, CD58, PDCD1LG2, LGALS9, GPR15, BACH2, RALGPS2, LAG3, GPNMB, RSAD2, PHEX, FUCA1, IFIT1, TNFSF18, KLRF1, TNFSF10, CTLA4, SELP, HVCN1, TNFRSF9, ICOS, HAVCR2, IFIT3, MMP9, CD28, NECTIN3, TNFRSF4, CD226, CYBB, BANK1, HSD17B11, MNDA

Column: NIHMS961947-supplement-5.xlsx-C-gene_symbol
Caption: tercile of samples sorted by L1HS expression in TCGA MSS colorectal tumors. See also **Tables S4**
Genes (14): HNF1A, TCF12, AXIN2, SOX2, CDH1, CTNNB1, MYC, WNT7B, APC, FZD3, CDKN2A, VEGFA, SOX9, AXIN1

Column: NIHMS961947-supplement-5.xlsx-D-gene_symbol
Caption: tercile of samples sorted by L1HS expression in TCGA MSS colorectal tumors. See also **Tables S4**
Genes (1256): PADI1, UBE3C, KLK1, COL1A2, INHBA, TMEM132B, CNN3, MDK, TFPI, GTF3A, KAT2B, C3, LMCD1, GCG, IL1R1, COL6A3, SFXN5, RBPMS, ASCC3, UCHL5, TMC6, KIF1A, GPSM3, C1S, KDM7A, DSG2, MYH15, CFAP251, LAMA4, NEBL, PRSS53, ATP6V0A2, DOCK7, FAM110B, MANSC1, PHLDB2, CCL5, HBB, L3MBTL1, EMP3, DGKG, MTA3, GZMM, DPYSL3, NDUFB1, ADGRF1, MT-ND6, COL1A1, UBE3B, CAVIN2, USH2A, EMP2, AKAP6, TEAD1, NEU3, GAPT, CLASP2, SIAH2, RNASEH1, SCD5, MUC19, TIAM2, MUC2, COL11A1, ARMCX4, STARD9, PRKCQ, ANXA2R, MASP1, AGR2, FERMT3, ENOSF1, SPOCK2, ANK2, FUT9, VAMP4, CST1, CLEC12A, ADAMTS9, GNG11, ILDR2, HIF1AN, IGFBP5, RASGRP2, MGP, HADHA, TRIM58, INSR, FASN, CKAP5, CITED2, ID4, PNPLA2, TMPRSS4, REG3A, SLC24A1, IYD, IRGQ, CD3D, GNAI3, HECA, PPARGC1B, JAZF1, PLAAT3, RPTOR, GPATCH11, TNS3, CADPS, SLC12A2, CERKL, MFGE8, HINFP, RGS18, ITGA11, STAB2, KCNB1, HSD17B12, NTRK2, CACNG8, MXRA5, FARP1, ZNF507, TNFSF15, ALDH7A1, CNOT6L, GATA3, SLC30A8, MAGI1, OSBPL10, NBEA, ANK3, ELOB, NOTCH3, RAPGEF3, CD8A, PPFIA1, S100A8, CRYBA1, OSMR, PPP1R3B, TTC7B, DNAH8, GSTM4, TRIM66, POLR3D, NCAPD3, PPP3CC, ZFHX4, ARPIN, PLEKHG4B, TEX15, ZAP70, ENC1, CYRIB, KIAA1958, DDR1, TNR, PROX1, ROBO2, TUBA4A, WTIP, TMC5, CDH23, ZNF81, SERPINH1, ERCC6, PPP1CA, DOK4, LUM, PPFIBP1, CARD16, ZHX3, NLGN1, ADAM22, RASAL2, ATP2B2, CDKL5, FN1, JAG1, MET, ATP9A, MUC6, KRT7, ATP2C1, RIPOR2, PTCH1, USP9X, MLPH, VEGFA, SMAP1, HSD17B11, SETX, CLEC1B, MGAT4C, IDE, SNCA, F3, HK3, SUPT4H1, TAF10, TM4SF1, MYO5C, GFRA1, ECHDC2, COL20A1, WDR12, GALNT2, GPR18, ARHGAP4, NAA38, TTF2, TRIM29, NIFK, SCN9A, CACNA1E, ESR1, ADCY9, EDIL3, NRGN, LST1, IL36R, DNAH9, TLR2, LTBP2, TPRG1, TMED3, COL15A1, PHLDA1, AP2S1, GLIPR2, MYO19, DCBLD2, ULK4, CUL9, CALHM6, MUC16, MUC17, ANKRD36B, VSTM1, TGFB1, TBC1D10C, KCNA3, MIPOL1, KSR1, LAMB3, CCDC171, KLF4, MCF2L2, PKD1L2, C5AR1, ST8SIA5, ALPK1, ITGA3, HS3ST2, AFDN, CCR2, URB1, LILRA6, AHRR, BNC2, PODXL, BLOC1S1, CDIPT, PATJ, SCN3B, EVI2A, PLEKHG2, TFF1, ATP2A3, VAMP8, AOAH, TLN2, FGGY, BACE2, THY1, NPAS3, CECR2, HTT, SH3PXD2A, CRLF3, PRAM1, LMO2, PTPN12, MDGA1, GPALPP1, PSD3, DGKI, KCNJ6, CLEC4D, SCNN1A, RBSN, TSPAN1, GPR171, REPS2, PEG10, NNMT, SLCO2B1, PKP4, RNF217, MTCL1, USP49, PYHIN1, NAV2, ADGRV1, ZNF445, HERC2, PEG3, FOCAD, PHLDB1, MYO1E, CFD, GPX2, NRP1, DISP2, ANKRD52, DUSP4, BDNF, EFHD2, NRXN2, CYP4V2, MRPS7, MYO1B, HCK, MUCL3, SPATA4, TMEM44, CADM1, SGK1, PTCRA, SPEF2, KCNMA1, LRRK1, S100A12, PTPRB, G6PD, RTTN, SOX6, MYLK, BICD1, MAST4, KLHDC10, ITSN1, CACNA1C, MAL, ADCY2, PALS1, ERC1, SLC16A9, MYEF2, TSHZ2, BNIPL, PRDM11, YPEL3, SIPA1L3, SLC4A4, GAB1, ZDHHC14, RIMS2, PRUNE2, PTK7, ADAMTS1, MTUS1, AGAP1, HTRA1, SMTN, UBXN1, CD2, KDM5B, COL6A6, EP400, NEXN, UBALD2, TNFSF14, TAL1, SLC35F5, C7, DST, HEMK1, FGF13, KCNA2, PHEX, ADCY1, DCHS2, ITGA2B, KRT8, EMP1, NPHP1, TFF2, CEP126, CLDN4, DECR1, PTGFRN, THBS2, CX3CR1, ZC3H12C, LEPR, INTU, FPR1, IGFBP4, PROM1, CD40LG, MAL2, TACSTD2, HNRNPU, LGR4, FGFR1, AGO3, RGS19, PLD1, ID2, DTWD1, LRP12, CEACAM5, CDH13, CAPN5, CSTA, KCNN3, DNAH14, APOBEC3A, NFE2, TTR, F13A1, FCGBP, RGS5, GIMAP4, BSN, VASH2, GPNMB, COL7A1, APBB2, PPFIBP2, EPB41L2, PPP2R2C, MPP1, ADAMTS2, SAMD9, ADGRD1, OSTF1, COL5A1, MCF2L, NCKAP1, PDLIM7, PDGFRB, ENAH, MFHAS1, CDC42BPA, LAMA2, ALS2CL, TRPM3, CNOT12, TRPM8, BTBD9, SGMS2, FBN1, MYO15A, LGMN, MYO10, HHEX, RNASE6, MTCL2, MUC5B, FZD3, CDC50B, NOTCH4, CYP2C19, EML6, KSR2, TRIO, FLRT2, CHRM3, ID1, ADAM12, BIN2, GPR161, CCDC148, WWTR1, DOCK4, ZNF704, KLF5, L2HGDH, MRTFB, ITGB3, PABPN1, KIF1B, HEXA, CPE, CDH1, YPEL5, FARP2, THSD4, PRF1, CHD6, MSRB1, COL4A2, RPRD1B, CACNA1F, DNAJA1, PLEKHA5, SEC23A, CORIN, CTRB2, MYRF, DNAH3, ABCA6, RFWD3, CDC34, MAGI2, DLC1, CELSR3, SDR42E1, TTN, RHOBTB3, GARIN6, ARFGEF2, GIMAP7, PTPRF, GRAMD1B, CIT, PLPP2, OBSCN, UQCR10, MTIF3, CYBB, PTCHD1, SELENOM, TANC1, PYCARD, FGFR3, NCF4, UGT3A1, PLAT, CASP1, DNAH11, SMG9, CCL2, CCDC85C, CFP, MYH11, KNL1, ADAMTS12, TIPE2, POLQ, C1QC, RNF38, XKR4, FRK, HOMER2, PLEKHA6, ESRP1, GLRX5, CFAP74, PDGFC, DZIP1, S100Z, MAP1B, NDFIP2, CPNE4, DCTN1, MICAL3, IGF1R, MARCKSL1, MAP3K9, TJP1, SORCS1, SH3BGRL2, IGFBP3, COL10A1, RSU1, CNTLN, IGF2, CYB5A, ZNF274, SEPTIN8, CPA2, CLGN, DNAH7, TG, TSPAN8, LGALS4, TPST2, ACP6, RBM28, MAPT, LOX, BANK1, ADGRL3, ATAT1, S1PR4, MUC3A, COL8A1, AGER, PAXIP1, ISLR, CLSTN2, MLYCD, GABRE, FILIP1L, TCEAL4, MYO18B, ACACB, MYH10, FXYD3, PCED1B, NRXN3, MS4A6A, MAP4, HIBCH, FLT1, DGKH, ARHGAP31, PDZD2, MYO6, RNF11, PXDN, DCLK1, PTGER2, PLXNB1, NR2F2, PPARGC1A, CLSTN3, PPBP, TRMT9B, NR5A2, CYTH3, ADAMTS4, RNF128, S1PR1, GCNT3, FMN1, KIAA1671, GRIN2B, TNFSF9, DOK2, BAIAP2L1, DSP, MCM9, ERRFI1, DOT1L, ZNF469, SAMD4A, BGN, SYNPO, LAMC1, DENND2B, NCOR2, LSM10, TMEM40, HNRNPK, MEIS1, MMP7, OSCAR, MBTPS2, MSR1, LCK, WEE1, SRSF6, IRF9, SPATS2, CAPN8, WAS, ZIC5, BCL11B, GCA, SPTBN2, CCDC80, DMKN, KIF26B, CD47, CTHRC1, SCD, PF4, ENPP2, FAM135B, CAV2, KALRN, COL27A1, NEK6, CCDC141, SLC39A14, SYTL1, UNC13C, TTL, GZMA, PLCB1, HECW1, NPHP4, SYK, GATB, MBL2, LRP8, CSRNP3, PCDH7, CD274, PTPN14, PTPRG, FREM2, RGMA, SPAG17, KCNC4, CNTNAP2, HSPG2, MED13L, MPRIP, SPRED1, CSMD3, CCDC30, ARHGEF28, SCAND1, EVI2B, ANKS6, NEB, SPP1, DCN, ACRBP, ITGA1, CP, DOCK9, SCAI, DNAH17, SNX20, ST18, HIVEP1, HSPA4L, COBLL1, ACACA, DCK, KLHL3, CST7, ABCA13, SRGAP1, CFI, ZNF793, COL3A1, RSBN1, ITGB6, ZNF678, PMP22, RASSF8, SZT2, CCDC149, VNN2, SCG5, SLC4A8, HTRA3, UNC5C, ZBTB37, IMPA2, FAM114A1, PAM, MCAM, UNC13A, GNG5, S100P, MAST2, GLIPR1, ELF3, LRP6, FZD5, PRSS23, GATM, TRAPPC1, ADAMTS5, LRTM3, TRAT1, TUBB1, RBMS3, TTC28, FRAS1, CLDN1, PLOD2, IL33, PCBP1, DUOX2, IGSF10, ATXN3, UNC80, EPB41L1, CSMD2, ST6GALNAC3, CLDN7, ABHD17C, CXCL8, DNHD1, TPM2, SACK1F, DYNC2LI1, LTB, CD247, CPB1, GIMAP2, CTCF, PCYOX1, DNAH5, EPS8, CENPF, PLBD1, TYMP, PLXNA4, LY86, SHANK2, PRTG, HECW2, EPAS1, TOGARAM2, PCLO, LRRC25, GP9, EXTL3, PEAK1, CALM3, ARF5, SHROOM3, NOSIP, GNG12, GP2, STC1, EOMES, LDLRAD4, OFD1, RYR1, CPA1, CYP4F12, MBD4, BCAS1, FHAD1, SOX9, ITGA2, TFAP2A, MMP2, LAMA1, BLVRB, MAP2, HES2, MALRD1, SH3TC2, FREM1, HMGA2, ARRB2, FOXK1, FLNB, CCDC85B, RGS1, DAAM2, TENM4, NHSL3, ERLIN2, ZNF585A, COL16A1, LIPG, NFASC, NPNT, TRPV6, ADGRA3, STK3, GLIS3, MACC1, RAI14, SLA2, OLFM4, TBCD, EPHB2, ARHGEF17, CAV1, AGTRAP, NID1, MEIS2, TRIM2, OLFML2A, ZNF605, GREM1, LHX6, SEMA5A, TLCD2, H2BC21, PLCE1, PPP1R12B, RSRP1, NAALADL2, GZMH, THEMIS, SCAMP5, EPCAM, XIRP1, TCEANC2, IGDCC4, PTPN5, PFKFB2, KIAA1217, TRIM33, ZYX, HS3ST1, ANO1, NCAM1, TLR8, CDH11, FAM135A, NBEAL1, RYR2, ITGB8, RAPGEF5, CORO1A, ALDH1L1, TUT7, GZMB, SNN, PRRX1, CD79B, PDLIM3, CCN1, PARVA, PKHD1L1, H3-3A, IRS2, B3GALT5, APOE, EMC3, LAMB1, ZCCHC14, EPS8L1, FTO, SFRP4, SVEP1, PLXNA1, FBLN1, JUP, ARL10, DNAH2, TACC2, CHMP4B, GRIN2A, TBPL1, STX11, ZNF467, VWA1, KRT19, HSD17B2, ZNF382, ONECUT2, LHFPL6, UACA, MPZL1, CRYZ, RPIA, AKR1B1, MMD, OR2W1, RGS12, CCNDBP1, LAMA5, GNA13, AGAP3, LONRF2, DCUN1D4, CDH5, OR51E1, ARHGAP45, CLEC4A, H3C10, CEP43, STK36, SOX11, GOLM1, TANC2, POLR1A, DNAH10, CNPY3, IFT172, MYO1D, ARHGAP29, KIAA1549, POLR3A, DSC2, ITGB4, PARD3B, PPL, FAT3, NQO1, GNAQ, GNL1, PALM2AKAP2, FCN1, LILRB1, MCC, ASPN, IMPDH1, PAX6, ARHGEF10, CD3G, RAB3B, CALCRL, PF4V1, PPP1R9A, PIEZO2, GNLY, HMCN1, FERMT2, COL4A1, PRLR, POLE, CNTN3, LAMB2, CSMD1, SPATS2L, WDR7, CTSE, ADH1B, VSTM4, BEND2, CD300E, CDKN2D, APOC1, CD3E, PALLD, NCKAP5, SCUBE1, PKHD1, LAMA3, RASSF6, FADS2, SLIT3, RASSF1, GABRP, KRT17, TSC22D3, PRKCE, POU6F2, MARCHF2, SQLE, CATSPERG, SLC37A4, VAMP5, ERBB3, RNF150, FRY, FAM78A, CLIP2, ARHGAP32, JAK2, GULP1, PDE4D, SDHAF2, SMAD6, PTPRT, SELPLG, HEMGN, JTB, ETV1, GRB10, MUC5AC, TTK, PCDH15, STXBP4, SECTM1, HCRTR1, CDA, ROGDI, CPS1, SRGAP3, PIGR, TAGAP, SLC23A2, LIMCH1, MKI67, AR, CLEC4E, MOBP, POSTN, PGAM1, WBP2, MUC12, FBN2, ZNF618, GPAM, MPZL2, RNASE1, SULF1, ACVR2B, CYP3A5, MMP14, KNTC1, LAMC2, GMFG, C1R, CCL18, SH3D19, APBA1, TINAGL1, SETBP1, TIMP3, GRM4, FNDC1, DLG2, YEATS2, RELN, AFF2, CDH8, ALOX5, AEBP1, SLC22A5, YAP1, NF1, EGFR, KCNH5, LRP1B, NRP2, FAT1, TNFSF13B, KIF18A, PDE11A, METTL9, DYNC1I1, UNC13B, CACNA1G, ZAN, DDX4, PLS3, AACS, CA12, MUC4, SLC6A14, SACS, LAMTOR1, MMP11, SDK2, DYNC2H1, USH1C, PGR, LEF1, CCDC69, NTRK3, ARFGEF3, APOB, ENPP4, CRBN, STMN1, STEAP2, TAAR1, AFTPH, CEP152, HEG1, WWC1, MPDZ, KLF3, NRXN1, TM2D3, H2AC6, LRAT, ADCY4, CEP250, CNKSR3, LIFR, SORBS2, PPP3R1, SPTA1, SPEG, TNFAIP1, SH3RF2, ANTXR1, FRG1, CMYA5, GUCY1A2, PGAP1, EPHB1, PDCD1LG2, HMG20B, GPR65, CTSW, CHMP3, APOD, RPH3A, CHST9, SLC9D1, EMB, LRP2, FAM3B, DIS3L2, NOX5, NKG7, COL12A1, LIMS1, STX10, PER3, HNF1B, GMIP, DCDC1, DUSP16, SOX5, FCER1G, BCAT1, ERBB2, GPRC5A, COL6A2, LILRB2, PTK2, LIMA1, FSIP2, C6, CHRD, LILRB3, LYL1, MPZ, FCRL5, MECOM, HCST, DMD, LMO7, PLAU, ZNF891, ICE2, SLC6A15, RASGRP1, RAB27A, NTPCR, KCNG4, RYR3, CLVS2, SH2D1A, HMGCS1, ALPK3, MEGF9, GTF3C4, RAB11FIP4, NECTIN3, RBM38, TNFRSF21, CD7, REG1B, MXD4, HELB, RBFOX2, CDC42SE1, DNAH6, NPTX1, FAT4, SPARCL1, TREML1, SAMD1, COL5A2, HS2ST1, MMS22L, SNTB2, RCSD1, KIF5A, RASAL3, MALT1, PRKAR2B, CDK15, IFI44L, DNAJC4, KLRB1, HMCN2, BICC1, WFDC2, PLXNA2, TMEM71, ABCA1

Column: NIHMS961947-supplement-5.xlsx-F-gene_symbol
Caption: tercile of samples sorted by L1HS expression in TCGA MSS colorectal tumors. See also **Tables S4**
Genes (8): SOX9, FZD3, APC, VEGFA, MYC, TCF12, CDH1, CTNNB1
